Paper: PMC9467346
Source: Rummagene, which extracts columns of genes from supplementary tables. Genes are given as human symbols even where the study used another organism, and not in the table's order.

Column: pgen.1010337.s001.docx-0-Gene
Caption: events in the central-eastern ancestor when Nigeria-Cameroon is used as outgroup (Fig A in **S1 Appendix**)  Supplementary Figures A-O and Tables A,B. Fig A in S1 Appendix. Power of 3P-CLR in the ancestral central-eastern population. Each ROC curve was generated from 1000 neutral simulations and 1000 selection simulations for each s (s = 0.05, 0.1). Fig B in S1 Appendix. Full unfolded SFS for the whole genome and each 3P-CLR tail threshold in centrals (top left), easterns (top right) and central-eastern combined (bottom). The central-eastern combined SFS was made by simply pooling all the samples as both subspecies have nearly identical sample sizes (central: 18, eastern: 19). The SFS are all indicative of selective sweeps. Fig C in S1 Appendix. Site frequency spectrum of SNPs in candidate windows. Allele frequencies of SNPs genome-wide and at different 3P-CLR tail thresholds. A: Unfolded SFS for central, eastern and central and eastern combined. The X axis is limited to focus on high-frequency derived alleles B: Absolute DAF difference between central-eastern and Nigeria-Cameroon. Fig D in S1 Appendix. Enrichment of gene ontology (GO) categories across candidate genes at different 3P-CLR quantiles in the central-eastern ancestor. Only categories with a significant enrichment in at least one quantile (FDR<0.05) are shown. Categories are separated by GO class: Biological Process, Cellular Component and Molecular Function. Colours represent FDR values (red as highest significance). Grey represents instances where a GO category was undetected in that particular quantile. Stars indicate a significant enrichment in that 3P-CLR quantile. Fig E in S1 Appendix. DAF of the three candidate SNPs of interest in CD4 across chimpanzee subspecies. These candidate SNPs correspond to those highlighted in Fig 4. SNP at chr12:6963043 represents a splice variant with signatures of positive selection in the central-eastern ancestor. SNPs at chr12:6978193 (V55I SNP) and chr12:6978232 (P68T SNP) are missense variants with signatures of positive selection in centrals and the central-eastern ancestor respectively. Fig F in S1 Appendix. Enrichment in SIV-related, VIP and GO categories of candidate targets of positive selection across populations, tested using Gowinda. Abbreviations indicate the populations tested: central-eastern ancestor + central (A+C), central-eastern ancestor + eastern (A+E), central-eastern ancestor + central + eastern (A+C+E). Categories are separated by gene set tested: SIV responsive genes, SIV co-expression modules, VIPs and GO categories [26,39,40,46–48]. Colours represent Benjamini and Hochberg corrected-FDR values (red as highest significance). We note that no category reaches significant enrichment (after correcting FDR values for the number of populations tested using a BH correction). Fig G in S1 Appendix. Enrichment in SIV-related, and VIP categories of candidate targets of positive selection across populations, tested using set_perm. Abbr [...]
Genes (20): AFG2B, NSD2, GNAO1, FLNC, SHCBP1, NT5C2, TNRC18, ITGAL, USP54, CERS2, HNRNPUL1, RAB34, RAI1, AKAP8L, SPATS2, OGFR, MYH10, RAD23A, PSMB7, SMG6
